Paper: PMC11486735
Source: Rummagene, which extracts columns of genes from supplementary tables. Genes are given as human symbols even where the study used another organism, and not in the table's order.

Column: Table1.xlsx-S3-Unnamed_12
Genes (102): AURKAIP1 NFKB1 PCED1B TLR3 CEP43 NFIA NOD2 MACIR AADAT PLIN3 SOX9 SH2B3 DIO1 SLC25A52 ARHGAP31 FAP ETAA1 FAM76B FMNL1 MAF CAPZB GALNT2 GATA3 MRTFB QSOX2 SOX2 PRDM11 ARID5B CLNK SLC1A2 GLIS3 PTPN22 SLC39A11 C1QTNF6 VEGFA IFNE EFCAB13 TSBP1 CPT1C HLA-DQB2 WWOX DIO3 TMEM154 INSR SPEF2 IL2RA LPP FOXA2 NKX2-3 RASGRP1 ATXN2 FLT3 IGFBP5 CBLB INPP5B PRKCQ NEK6 MUC22 UBASH3A BRD3OS BRMS1L FAM227B OTUB2 ITPK1 JUND CCN4 TG HES1 PDE10A TRIB2 VAV3 XPA ACAP1 TSHR RAB5B SULF1 CTLA4 NSUN3 SIM1 CD109 NR3C2 DET1 TPO HLA-DQB1 GNB2 SARAF PDE8B NRG1 MBIP CX3CR1 MCHR2 SLC17A4 DIO2 SASH1 LHX3 POU5F1B GPANK1 FOXE1 FBXL17 COBL SLC66A1 C12orf42
